Paper: PMC9053128
Gene lists read by software from the paper's tables and supplementary files (Rummagene). Names were converted to human gene symbols, whatever the organism studied; row order is not kept.

Column: 41598_2022_11045_MOESM1_ESM.docx-2-ID
Caption: Lipopolysaccharide (LPS) exposure further decreased PaO2/FIO2 ratio and cardiac output relative to baseline (Table **S1**)  Supplementary Information
Genes (25): CDH3, ENG, TPM4, TNFRSF12A, ADAMTS4, MATN2, PSMD7, YWHAB, FSTL3, PRDX6, YES1, YWHAZ, SYNCRIP, PPIA, HNRNPAB, IGFBP6, PGAM1, LGALS3, ADSL, THBS1, HSPA8, ABL1, MED1, CCL2, FGF1

Column: 41598_2022_11045_MOESM1_ESM.docx-3-ID
Caption: Lipopolysaccharide (LPS) exposure further decreased PaO2/FIO2 ratio and cardiac output relative to baseline (Table **S1**)  Supplementary Information
Genes (30): CCL5, SPARCL1, MAP2K3, HGF, GNS, IGFBP6, DLL4, CXCL12, CXCL11, SEMA5A, GRN, PIGR, BDNF, FGR, B2M, CCL21, NRP1, BTK, THBS1, FSTL3, NTN1, AKR1A1, C1QBP, MPO, CDH2, NAAA, NCR3, MATN2, CCDC80, FN1

Column: 41598_2022_11045_MOESM2_ESM.xlsx-Table_S3-Unnamed_0
Caption: proteins (up: 4, down: 126, P < 0.05; Fig. 1a, Fig. S2a and Table **S3**)  Supplementary Tables
Genes (120): YWHAB, ADSL, S100A9, MAP2K4, S100A4, HSPA8, SYNCRIP, ARG1, CAPG, LYZ, PSMD7, FSTL3, PPIF, TPT1, YWHAZ, HSPD1, H2AC25, YES1, KLK7, BGLAP, RSPO2, MAPK9, FAM107B, UBC, DPT, LBP, LEP, TKT, DKK3, FGF2, CSRP3, PPIA, CD27, PGLYRP1, FSTL1, CCL2, CD33, ADAMTS4, ANP32B, CSF2, CST2, IL5, LEPR, IL19, RAC1, OLFM4, CA7, GZMB, FGF1, FGF18, CLEC4M, THBS1, IGFBP6, IRF1, CDH6, TGM3, BPI, MATN2, NTN1, NME1, UCHL1, KPNB1, ERP29, SERPINA6, TXNDC12, CDH3, SFTPD, MIA, DCN, VEGFA, F2, IGFBP1, PRDX6, TP53, FGG, PSME1, H3C1, TNFRSF12A, ENG, H2BC21, MED1, PGAM1, IFNG, HMGN1, MET, PRTN3, GPT, TPM4, CST6, FABP5, WNT7A, RELT, ITIH4, LGALS3, STIP1, TGFB2, THPO, IMPDH1, HNRNPAB, H2AZ1, IL17D, C3, DBNL, THBS2, KIR2DL4, HNRNPA2B1, ANXA2, CCDC80, VSIR, REG4, DCTN2, CAST, BMP7, FER, TPI1, SAA1, ABL1, UBB, ICAM2, ADM

Column: 41598_2022_11045_MOESM2_ESM.xlsx-Table_S4-Unnamed_0
Caption: proteins (up: 4, down: 126, P < 0.05; Fig. 1a, Fig. S2a and Table **S3**)  Supplementary Tables
Genes (161): CHKB, H2BC21, UBE2I, L1CAM, NAAA, MDM2, GNLY, SLITRK5, CSNK2A1, LGALS2, CCL8, SAA1, RPS7, THBS2, GDI2, OLFM4, H1-2, CHST15, SYNCRIP, CXCL11, CYCS, LRRTM1, COMMD7, PDE5A, SPARCL1, AKR7A2, MCL1, PRDX1, TXNDC12, CSK, STAT1, BTK, DBNL, LYN, SERPINE1, MMP12, CEBPB, GSTP1, FSTL1, THBS1, UBC, CDH2, UFM1, PPIA, FN1, PSMA2, ERP29, GRN, SUMO3, DLL4, LRIG3, CRK, MPL, AKR1A1, ACAN, DCN, ENO2, LRPAP1, PTH, TEC, BMP10, LTF, LYPD3, ERAP1, PLXNB2, HAMP, IL22RA1, APOM, PIGR, TGFBR2, CA9, LIN7B, RPS27A, MPO, IL17RA, LDHB, ERBB3, CSRP3, DDR1, PRDX6, PGAM1, RPS3, TKT, FSTL3, GRB2, MDH1, GNS, YWHAE, CTSD, HAPLN1, BDNF, IGF1, CHL1, CCL5, NRCAM, B2M, MAP2K3, IGFBP6, PPIE, GFRA1, IGFBP5, PFDN5, SET, HSPA8, UBE2N, RETN, PIAS4, ERBB4, IL20, FGR, IL6, ADGRE2, NTF3, PRKCQ, YWHAZ, CXCL12, ADAMTS4, SHC1, FYN, SEMA5A, HNRNPA2B1, NID2, NID1, GCKR, NCR3, NTN1, COL23A1, RAC1, PRL, TNFRSF10A, DDX19B, AGER, RPS3A, MICA, TAGLN2, PRKCB, PEBP1, SCARF1, C1QBP, MMP9, TIMP3, FCN1, MAPK12, APOE, TGFBI, MATN2, CAMK1, CCDC80, HSD17B1, XPNPEP1, CCL14, CCL21, HNRNPAB, NRP1, MSR1, SELL, FGF1, ALCAM, HGF, IL12RB1, UNC5D

Column: 41598_2022_Article_11045.nxml--Entrez_gene_symbol
Caption: Atelectasis by itself versus normally-aerated lung led to **1**  Proteins with largest and smallest fold changes in atelectatic lungPGDPGAM1KPNB1CSKHSP90AA/B1THBS1THBS2FSTL3FGA FGB FGGHIST3H2AGAPDHLDHBBTKCXCL11CCDC80CXCL3 CXCL2HIST1H1C
Genes (14): H1-2, PGD, CCDC80, KPNB1, THBS1, CXCL11, CSK, THBS2, PGAM1, GAPDH, BTK, H2AC25, FSTL3, LDHB
